Paper: PMC9996002
Gene lists read by software from the paper's tables and supplementary files (Rummagene). Names were converted to human gene symbols, whatever the organism studied; row order is not kept.

Column: fnut-10-1148809.nxml--L3; fnut-10-1148809.nxml--Unnamed_0
Caption: The correlations between the other levels and L3 per tumor localization are shown in **Table 5**  Pearson correlation values according to different tumor localizationsC1C2C3C4C5C6C7T1T2T3T4T5T6T7T8T9T10T11T12L1L2L4L5
Genes (12): C2, CD4, C7, CYRIB, SLC25A5, CD1A, CD2, C4A, C3, C6, C5, CD6
